Gene lists read by software from the paper's tables and supplementary files (Rummagene). Names were converted to human gene symbols, whatever the organism studied; row order is not kept.

Genes (262): WDFY4, CHODL, ASPH, FKBP7, PDGFRL, ADAMTSL3, FGF12, HEATR5A, ADGRG2, ARHGAP15, ADAMTS1, CDH4, GPM6A, TES, CCDC3, ELAPOR2, DENND2A, LRRC8D, GASK1A, ACVR2A, CCDC88C, GCLM, RGMA, RNASEH2B, AMIGO2, VASH1, CHST10, GALNT5, RNF122, MCU, LAMA2, HOXD8, GAS2, GUCY1A1, SNCA, ADAMTS3, SNX7, CAMK2D, PLS1, GAD2, SEMA6D, ODF2L, SUSD4, MKX, MMP28, NLRC5, RBFOX1, EDN2, OSR1, LIMD2, AGR2, FSTL1, UNC13C, KCNH5, NEFM, PCDH9, COL22A1, SYT13, PTCH1, TSPAN32, COL4A4, MAP3K12, EPHB1, SEMA3D, HUNK, MRC2, CDH11, WNT2B, LGALS1, TP53I11, CYBRD1, DUSP22, CA9, EDNRA, ASB5, PTS, EGFL6, SUCO, GLI2, PTCH2, CLDN10, GRAMD2B, PARVB, RNF2, FAM81A, LRFN5, MAL, TMPRSS9, DNAH1, ADAMTS18, ALDH1A2, COL5A2, FNDC1, ME3, SLC2A12, HAS2, KHDRBS3, BEND4, SORBS2, SULT4A1, WDFY2, SEC24D, SEMA3E, KLHL5, MINDY4, ADSS1, SEMA6A, DISP1, GYG1, PCDH17, FRMD3, HHIP, WLS, RYR2, GJC1, MPP4, PTCHD1, ADAMTS8, KRT18, WWC2, BEAN1, NRXN3, PLPP4, TENM3, ALCAM, CHGB, TGFBI, CACNA1I, CALML4, SAXO6, SOCS2, SORCS1, RASSF8, GRM4, DBN1, NMBR, TLR5, MYO3A, ECM2, TMPRSS2, GRM7, FGD5, MAP6, SPARC, SYT17, SVIP, KIF21A, PTPRR, KIF26A, SLC1A1, LRRC17, CD82, PDGFA, CPA6, TMEFF2, SAMD14, VCAN, COL16A1, COLGALT2, HTR1D, LRP11, ST8SIA6, CAPN8, LVRN, AP1AR, ITGA9, VIT, SYCP2, LRIG1, SMC1B, ZEB1, SCN2A, MYO16, SH3GL3, MAML2, PRKG1, KIAA0513, SLC26A9, THSD7B, GOLM1, FKBP6, AMY1A, CPQ, RHD, CFTR, CCDC85A, CCDC141, SULF2, RNASET2, AKR1D1, SLC24A4, FKBP10, LGR5, ALDH18A1, BRINP1, NFATC1, NUBPL, PDGFD, ADAM12, MEGF10, TFPI, VDR, GATA3, SLIT3, C1QTNF2, NEFL, TC2N, SPOCK1, POU6F2, KCNJ8, RBM20, CCDC80, NELL2, WNT11, PDPN, ARHGAP22, ABCC9, CARMIL1, POU4F3, TRIM2, TRPC4, IFNAR2, RAB3B, SLC6A5, PITPNM2, SLC47A1, EYA2, PTPRJ, DAAM2, SEMA3B, CADPS2, CSGALNACT1, SPOCK3, PRDX4, TOX, LDHA, CTSO, TRIL, BDH2, DOK5, FCGBP, SCRN1, FTH1, SPTSSA, TTN, CHPT1, OCA2, DMBT1, MAP1B, C1S, SRI, SIRT5, SELENOM, CNP, COL24A1, CASQ2, PROM1, RAB20, CHST9, COBL, WDR17, UGDH
Column: 12864_2018_5184_MOESM2_ESM.xlsx-TableS2_303SFTGene-Symbol
Caption: genes that may be involved in producing either feathers or scales. First, we identified 1,**2**  Table S2. The 303 epithelium scale-to-feather transition (SFT) genes. Column A and B are Ensembl gene ID and gene symbol, respectively. From column C to column F are normalized gene expression levels (CPM) for sample R19, R51, R41, and R43. Column G, H, and I are log2 fold change, p-value, and false discovery rate (FDR) of epithelial feather samples between heterogeneous and homogeneous experiments. From column J to column M are normalized gene expression levels (CPM) for sample R17, R49, R45, and R47. Column N, O, and P are log2 fold change, p-value, and false discovery rate (FDR) of epithelial scale samples between heterogeneous and homogeneous experiments. (XLSX 88 kb)

Genes (254): RHPN1, DGKG, KCTD1, CTNNAL1, GJB6, DLX3, ACKR3, GALNT17, ZNF185, FYCO1, OSMR, STK11IP, TIMP4, PDLIM5, PLCB1, TPST2, DRC11, CLIC2, SPTSSB, TRIM47, VSIR, KDM1B, GRIK1, MKNK2, RAB22A, BCL6, HNF1A, PPL, NHERF4, CYP39A1, SLURP1, WNT7A, MFGE8, CRYL1, ABCA12, ARNT2, PROM2, SOD3, DUSP6, TNS4, SLC1A4, POF1B, PTK2B, RASAL3, POU2F3, ZZEF1, NPY5R, TSPO, CKB, FNIP2, KRT1, RAPH1, KRT5, NTM, FILIP1L, SPAM1, CTSD, SLC15A1, EYA1, PRIMA1, FGFBP1, PPP1R9A, PCDH10, KLHL25, KIT, HSPB8, CNTF, FARP2, KRT6A, SERPINE2, CAV2, MAPKBP1, KRT6C, ATP13A4, TMPRSS11D, GCLC, FGL2, ADAMTSL5, RASSF3, ENGASE, OLFML2A, TFAP2C, CASKIN2, TEKT5, ENC1, PHYHIPL, GJA1, SLC9A1, MAF, NQO1, SFN, CA2, TTC39B, BCHE, SEMA4G, KLF15, SCCPDH, FOSL2, HEBP2, TRIM35, LNX2, SEMA3G, EXPH5, PLEKHG4, OXR1, PRICKLE1, DBI, MGP, DLK1, SLC2A1, N4BP3, MSX2, BMP7, TERT, SELENOP, PAQR7, AGO2, ALS2CL, USP2, FADS6, EFNB1, SUCNR1, DSP, TIFA, SPINK6, LYPD2, SACK1C, SLC16A6, SACK1B, CAVIN1, S1PR1, CDK2AP1, PRNP, PKP3, MXRA5, STK38L, ELAVL4, IGFBP5, ARHGAP24, PHKA2, ARSI, TMPRSS4, CELSR2, CNOT12, BDH1, TNFRSF19, ALDH3A2, KCTD12, SPIRE1, DOP1B, SNX8, LAMB4, DOCK8, TRIM29, NUAK2, HDAC7, EML1, ADAMTS9, ANKRD22, ACTN4, ANKH, FAM171B, EPHX2, APC2, IL13RA2, KLF13, LRATD1, PPDPF, LANCL1, NOX3, BLTP3B, PON2, FHIP1A, C6orf132, CLIP4, SOAT1, SLC43A2, BAMBI, LGALSL, P3H2, CHN2, SLC49A3, VAV3, PHOSPHO1, MST1R, CD109, ANXA1, RBBP8, PKP1, NPAS2, NIBAN2, VWA1, RAB42, EPB41L4A, ARHGAP27, GDPD5, EFR3B, NHERF1, GLUL, SGPP2, EDNRB, VIM, SACK1A, FERMT2, KLF9, ELOVL7, KCNQ5, GAS6, ELOVL4, CISH, SPHKAP, NIPAL4, SCARA5, GDPD2, KRT73, BTBD6, HSPB7, CEBPB, COL12A1, PDE8B, ABCA3, LGR6, PDZK1IP1, TNFRSF21, CRIP2, FOXN1, ARHGEF10, IL34, ARHGEF10L, SERPINA12, FABP5, SPINK5, YWHAG, ATP1B3, DAB2IP, LRRN4, PHACTR1, ALPK1, NLRX1, MAB21L4, DOK4, SLC22A16, HLF, ARHGEF37, CHRDL1, JUP, GXYLT1, WIF1, TRDN, LAD1, PCYOX1L, SCIN, FMO3, KRT10
Column: 12864_2018_5184_MOESM3_ESM.xlsx-TableS3_327FSTGene-Symbol
Caption: between SE/FM (feather-like phenotype) and SE/SM (scale phenotype) recombined samples, including 668 up-regulated and 59**3**  Table S3. The 327 epithelium feather-to-scale transition (FST) genes. Column A and B are Ensembl gene ID and gene symbol, respectively. From column C to column F are normalized gene expression levels (CPM) for sample R19, R51, R41, and R43. Column G, H, and I are log2 fold change, p-value, and false discovery rate (FDR) of epithelial feather samples between heterogeneous and homogeneous experiments. From column J to column M are normalized gene expression levels (CPM) for sample R17, R49, R45, and R47. Column N, O, and P are log2 fold change, p-value, and false discovery rate (FDR) of epithelial scale samples between heterogeneous and homogeneous experiments. (XLSX 89 kb)

Paper: PMC6206740
